Paper: PMC9163960
Source: Rummagene, which extracts columns of genes from supplementary tables. Genes are given as human symbols even where the study used another organism, and not in the table's order.

Column: fphar-12-765768.nxml--CXC_chemokines
Caption: signalling pathways, and main roles of the CXC chemokine family members are shown in **Table 2**  Receptors, signaling pathways of CXC chemokines, and their role in cardiovascular diseaseCXCL1CXCL2CXCL3CXCL4CXCL5PI3K/AKTCXCL6CXCL7CXCL8CXCL9CXCL10CXCL11CXCL12CXCL13CXCL14CXCL15CXCL16CXCL17
Genes (16): CXCL12, CXCL1, CXCL13, CXCL10, CXCL2, CXCL5, CXCL6, CXCL16, PF4, CXCL3, CXCL9, PPBP, CXCL11, CXCL8, CXCL17, CXCL14
